Gene lists read by software from the paper's tables and supplementary files (Rummagene). Names were converted to human gene symbols, whatever the organism studied; row order is not kept.

Genes (19): ADGRG2 ANKRD37 CILP CLU COLGALT2 CRTAC1 FGFBP2 FRZB FZD9 MAMDC2 RASL12 RGCC SERPINA1 SERTAD4 SOX8 SOX9 SPARCL1 TIAM2 TIPARP
Column: v1.xml-Table_1-Gene_Symbol

Genes (19): BASP1 C1R CCDC80 CDH11 CHI3L2 CNN2 COL1A1 CXCL12 EFEMP1 FST HMOX1 IGFBP3 IGFBP4 MARCKS MMP9 SFRP4 SLC40A1 SPOCK1 TMEM119
Column: v1.xml-Table_2-Gene_Symbol

Paper: PMC6326361
